Paper: PMC8933503
Gene lists read by software from the paper's tables and supplementary files (Rummagene). Names were converted to human gene symbols, whatever the organism studied; row order is not kept.

Column: 41420_2022_916_MOESM2_ESM.docx-3-Name
Caption: Supplementary Materials
Genes (6): S100A13 MCL1 PI4KB CTSK PBXIP1 NPR1

Column: 41420_2022_916_MOESM2_ESM.docx-3-Name_1
Caption: Supplementary Materials
Genes (6): SELENBP1 SLC27A3 CRTC2 ARNT PMVK ADAR
